Paper: PMC5951918
Source: Rummagene, which extracts columns of genes from supplementary tables. Genes are given as human symbols even where the study used another organism, and not in the table's order.

Column: 41467_2018_4215_MOESM6_ESM.xls-X_Suppl_tsv-GeneSymbol
Caption: identified 176 X-linked genes that were both expressed and contained distinctive SNPs (Supplementary Data **3**)  Supplementary Data 3
Genes (168): ABCD1, ACOT9, AGTR2, ANOS1, APOO, ARAF, ARSD, ARSL, ASB9, ATP11C, ATP2B3, ATP7A, ATRX, ATXN3L, BEX4, BGN, C1GALT1C1, CA5B, CAPN6, CCDC22, CCNQ, CD40LG, CENPI, CHM, CITED1, CLCN4, CLIC2, CLTRN, COL4A6, CTAG2, CYSLTR1, DACH2, DCAF12L2, DDX53, DIAPH2, DMD, DNASE1L1, DOCK11, DYNLT3, EBP, EDA2R, EFNB1, EIF2S3, ELF4, ELK1, EOLA1, FAAH2, FAM9C, FGD1, FUNDC1, GDI1, GLA, GLUD2, GPC3, GPC4, GPR143, GPR34, GPR50, GRIPAP1, GRPR, HCFC1, HDAC8, HEPH, HUWE1, IDS, IGSF1, INTS6L, ITGB1BP2, ITM2A, KDM6A, KIF4A, KLHL13, KLHL4, LAGE3, LAMP2, LDOC1, LONRF3, LUZP4, MAGEA1, MAGEA11, MAGEB10, MAGEB16, MAGEB2, MAGEC2, MAP3K15, MAP7D3, MCF2, MED12, MID2, MORC4, MORF4L2, MOSPD1, MSL3, NAA10, NAP1L3, NKAP, NR0B1, NRK, NUP62CL, OCRL, OTC, PASD1, PDHA1, PHF8, PHKA2, PIGA, PJA1, PLP1, PLS3, PLXNA3, PNMA3, PRPS2, PRRG3, PTCHD1, PUDP, RAP2C, RBBP7, RBM3, RBM41, RBMXL3, RGN, RIBC1, RPA4, RPGR, RPS6KA6, RTL4, RTL5, SCML2, SEPTIN6, SHROOM2, SLC25A43, SLC6A14, SLC6A8, SLC7A3, SLC9A7, SLITRK4, SMARCA1, SMC1A, SOWAHD, SRPK3, STK26, STS, SYTL4, TAB3, TBC1D25, TBC1D8B, TCEAL2, TCEAL4, TCEAL7, TENT5D, TEX11, TMEM187, TRO, TSPAN6, TSPAN7, TSR2, TXLNG, UBE2NL, UBL4A, UTP14A, VCX2, VSIG4, WDR13, WDR44, ZBTB33, ZNF41, ZNF449, ZNF630

Column: 41467_2018_4215_MOESM5_ESM.xls-Imprinted_Suppl_Table_AV_tsv-Unnamed_0
Caption: and www.geneimprint.com, we identified 39 that were expressed and contained distinctive SNPs (Supplementary Data **2**)  Supplementary Data 2
Genes (78): ABCG8, ACD, ADAMTS16, ANO1, ASB4, CDH18, COL9A3, CPA4, CTNNA3, CYP1B1, DCN, DIRAS3, DLK1, DNMT1, E2F7, EGFL7, FERMT2, FGFRL1, FOXF1, FUCA1, GABRG3, GATA3, GATM, GLI3, GNAS, HOXB2, HOXC9, INPP5F, KCNQ1, LDB1, LILRB4, LMX1B, LRRTM1, MAGEL2, MAGI2, MZF1, NAA60, NAP1L5, NDN, NKAIN3, NLRP2, OBSCN, PAOX, PEG3, PKP3, PLAGL1, PON2, PON3, PPP1R9A, PTPN14, PURG, RAB1B, RBP5, RTL1, SALL1, SLC22A3, SLC4A2, SNRPN, SNURF, SOX8, SPON2, TIGD1, TMEM52, TMEM60, TP73, TSHZ3, UBE3A, USP29, VENTX, WT1, ZC3H12C, ZDBF2, ZFAT, ZFP36L2, ZIM2, ZNF215, ZNF229, ZNF597

Column: 41467_2018_4215_MOESM4_ESM.xls-10_fold_enrichment-PGC
Caption: confirms that germ cells cluster by transcriptional program instead of by developmental age. Using Monocle**1**  Supplementary Data 1
Genes (23): ACP5, ACTC1, CAPN13, CD52, CGB8, CLEC4D, CRIP1, ELOVL6, ETV4, GDPD2, IL12B, KHDC3L, NANOG, NANOS3, PDPN, PMAIP1, POU5F1, PPM1N, PROM1, SFRP2, SLC43A1, SOX15, TFAP2C

Column: 41467_2018_4215_MOESM4_ESM.xls-10_fold_enrichment-LGC
Caption: confirms that germ cells cluster by transcriptional program instead of by developmental age. Using Monocle**1**  Supplementary Data 1
Genes (42): ARAP2, ARMC12, ARRDC2, ASB9, BMP6, CA12, CAPN12, CCDC22, CLEC7A, COXFA4L2, CYP26A1, EDA2R, FAM25C, FZD7, GPRC5D, H4C12, HES2, IRAK4, JAG1, KLHL32, LTB4R2, MYO7A, NCS1, NGB, NUPR1, POU3F1, PRRX2, PTCHD3, RFTN1, RPGRIP1, SALL2, SLC30A1, SLC5A9, SLC6A20, SPOCD1, STRA8, TBPL2, TCN2, TMLHE, TP63, UTS2B, ZNF214

Column: 41467_2018_4215_MOESM4_ESM.xls-10_fold_enrichment-MGC
Caption: confirms that germ cells cluster by transcriptional program instead of by developmental age. Using Monocle**1**  Supplementary Data 1
Genes (1153): AADAT, ABCA10, ABCA5, ABCB4, ABHD5, ACAD11, ACE2, ACER3, ACSBG1, ACSM1, ACSS2, ACTR3, ADAD1, ADAD2, ADAMTS13, ADARB1, ADCK2, ADD1, ADGRG6, ADGRL2, ADM, ADPRHL1, ADRB2, ADSS2, AFTPH, AGBL2, AGBL3, AGO3, AGO4, AK7, AK9, AKR1E2, ALB, ALDH1A2, ALG13, ALX3, AMOTL1, AMY2B, ANKHD1-EIF4EBP3, ANKIB1, ANKRD28, ANKRD29, ANKRD30BL, ANKRD31, ANKRD42, ANKRD44, ANKRD46, ANKRD50, ANKRD54, ANKRD62, ANKRD7, ANKS3, ANO4, APOC2, ARFGAP3, ARHGAP20, ARHGAP27, ARHGAP45, ARHGAP5, ARHGAP9, ARID4B, ARIH2, ARL6, ARMC8, ARNT2, ART3, ASAP1, ASF1B, ASGR2, ASTL, ASZ1, ATF1, ATF7IP2, ATL1, ATOSA, ATP6AP1, ATPAF1, ATRNL1, AUTS2, AWAT2, AXDND1, BAIAP2, BAP1, BAZ1A, BBOF1, BBS12, BBS2, BCO2, BEND2, BEND7, BHMT, BIN2, BKGD, BMP2K, BNC1, BOC, BOLL, BRD1, BRINP3, BRME1, BRPF1, BTBD10, BTBD18, BTBD6, C10orf67, C10orf88, C11orf97, C14orf39, C14orf93, C16orf95, C17orf67, C18orf63, C19orf38, C1S, C1orf105, C1orf146, C22orf23, C2orf69, C3, C5, C5orf34, C5orf47, C5orf58, C7orf25, C8G, C8orf88, C9orf43, CACNA2D4, CALR3, CAMSAP1, CAPN3, CARF, CASK, CASP9, CAST, CATSPERE, CC2D1B, CCDC121, CCDC15, CCDC150, CCDC152, CCDC158, CCDC160, CCDC169, CCDC172, CCDC181, CCDC42, CCDC62, CCDC7, CCDC73, CCDC83, CCDC87, CCDC88A, CCDC92, CCDC93, CCNA1, CCNB3, CCNE2, CCNO, CCSER1, CCT6B, CD19, CD55, CD8A, CDC45, CDC50B, CDH26, CDK3, CDK8, CDKL2, CDKL3, CDKL4, CDKN2AIP, CDKN2C, CDNF, CENPP, CENPU, CEP250, CEP350, CEP72, CEP97, CERS3, CFAP184, CFAP276, CFAP300, CFAP53, CFAP70, CFAP91, CHAF1A, CHCT1, CHGA, CHKA, CIMIP1, CIPC, CLCN2, CLCNKB, CLDN18, CLEC1A, CLEC4C, CLEC6A, CLGN, CLIP4, CLNS1A, CLTCL1, CMTM2, CMTR1, CNKSR2, CNOT11, CNOT6L, CNTD1, CNTRL, COG3, COG4, COG6, COL16A1, COL17A1, COL28A1, COL4A5, COL5A2, COXFA4L3, CPLANE1, CPLX3, CPN1, CPT1B, CR2, CRACD, CRACDL, CRAT, CRY1, CSAD, CSF3, CSGALNACT2, CSMD3, CSN1S1, CSNK1G3, CSPP1, CT47B1, CTCFL, CUTC, CX3CR1, CXorf58, CYLD, CYP19A1, CYP2C8, DACT1, DAW1, DCAF12L2, DCAF8L2, DCK, DCLK2, DDAH1, DDHD2, DDI2, DDX20, DDX23, DDX28, DDX4, DDX53, DENND1B, DENND6B, DERL3, DEUP1, DHX32, DHX40, DIP2C, DIPK2A, DLX5, DLX6, DMC1, DMRT2, DMRT3, DMRTA2, DMRTB1, DMRTC2, DMTN, DMXL2, DNAAF1, DNAAF3, DNAAF8, DNAAF9, DNAH7, DNAI3, DNAI4, DNAJA4, DNAJB11, DNAJB9, DNAJC27, DNTTIP1, DOCK3, DOCK9, DORIP1, DPEP3, DPP8, DRC1, DRC10, DRC3, DRC9, DUS1L, DYDC1, DYDC2, DYRK3, DZIP3, E2F4, EAF2, EBAG9, EBLN1, ECHDC3, EDC4, EEIG1, EFCAB13, EFCAB5, EFCAB7, EID3, EIF4E3, ELL3, ELOVL2, EML1, EN2, ENKD1, ENOX1, ENOX2, ENPP3, ENTHD1, EOLA1, EOLA2, EPB42, EPHX4, EPM2AIP1, EPS15, EPS8, ERAS, ERICH2, ERO1B, ERRFI1, ESCO2, ESR2, ESYT2, EYA3, F8, FAM107B, FAM114A2, FAM169A, FAM186B, FAM217A, FAM217B, FAM228A, FAM228B, FAM241A, FAM50B, FAM53A, FAM9B, FAM9C, FANCA, FANCL, FARP2, FBP2, FBRS, FBXO15, FBXO25, FBXO3, FBXO38, FBXO4, FBXO43, FBXO47, FBXW7, FCSK, FEZ1, FH, FHIP1A, FIGLA, FKBP6, FOXA1, FOXD4L1, FOXG1, FRG2C, FRMD5, FSIP1, FTCD, FTHL17, FZD6, GABPB2, GABRA5, GABRB2, GALNT3, GARNL3, GBP2, GCNA, GCSAML, GDPD4, GFPT2, GID8, GIGYF2, GK2, GLCCI1, GLCE, GLDN, GLRB, GLS2, GLT8D2, GML, GNAT2, GOLGA1, GORASP1, GPAT2, GPR137C, GPR19, GPR21, GPR75-ASB3, GPRASP2, GPX5, GRHL3, GRIA2, GRK4, GSAP, GTF2A1L, GZF1, H1-6, H3-4, H3-5, H3C1, H4C13, H4C4, H4C9, HBEGF, HCCS, HCFC2, HDAC6, HDGFL2, HEPACAM2, HERC5, HERPUD1, HES6, HESX1, HFM1, HIGD2B, HINFP, HINT3, HIPK1, HLX, HNRNPH2, HOMER1, HOOK1, HORMAD1, HORMAD2, HOXA1, HOXA10, HOXB13, HOXB3, HOXB9, HOXC10, HOXC11, HOXC5, HOXD1, HOXD13, HOXD8, HPRT1, HPX, HS3ST5, HSF2, HSF2BP, HSF5, HSPA1L, HSPA4L, HTR3A, HTR7, HTRA2, HUS1B, HYCC1, ID4, IDE, IFIH1, IFIT5, IFT122, IFT54, IFT57, IFT81, IGSF11, IHO1, IL13RA1, IL13RA2, IL23A, IL5, INCA1, INPP1, INSIG1, INSM2, INTS6, IPPK, IQCB1, IQCH, IQUB, ITGA10, ITGB5, ITGB6, ITPRID2, ITSN2, JADE3, KALRN, KANSL1L, KASH5, KCNA3, KCNAB3, KCNE2, KCTD19, KDM2A, KDM4D, KDM5B, KHDC1, KIAA1671, KIF18A, KIF1A, KIF21A, KLC1, KLF10, KLHDC1, KLHL20, KLHL22, KLHL3, KLHL5, KLHL8, KLKB1, KRABD1, KRCC1, L3MBTL1, LACC1, LAD1, LAG3, LAMA3, LCA5, LCA5L, LCK, LCMT2, LDHAL6B, LDHC, LEAP2, LEMD3, LETM2, LGR6, LHX8, LIMK2, LIN7B, LMBRD2, LMCD1, LNPK, LPGAT1, LRCH2, LRP11, LRRC34, LRRC36, LRRC37A3, LRRC40, LRRC41, LRRC46, LRRC49, LRRC66, LRRC8C, LRRCC1, LRRIQ3, LRSAM1, LSP1, LSS, LTA, LY6G5B, LY6K, LYPD4, LYRM1, LYRM9, LYSMD4, LYST, M1AP, MACF1, MACO1, MACROH2A1, MAEL, MAGEA8, MAGEB17, MAGEB3, MAGEC1, MAGEC3, MAJIN, MAL2, MAOA, MAP6, MAP7, MAPK10, MAT1A, MATCAP2, MATN3, MBD1, MBIP, MBOAT2, MCM8, MCMDC2, MCOLN3, MDH1B, ME2, MED14, MED26, MEGF9, MEI1, MEIG1, MEIOB, MEIOC, MERTK, MEX3C, MFN1, MFN2, MGAT2, MGAT4C, MIS12, MKRN2, MLF1, MNS1, MOBP, MORC1, MORC2, MOSPD2, MOV10L1, MPP2, MPP3, MSH4, MSH5, MSL1, MSL3, MSRB1, MST1R, MTMR6, MTTP, MUC1, MUC20, MXI1, MYCBPAP, MYEF2, MYH3, MYO19, MYO3A, MYO5B, N4BP2L1, NAA11, NAP1L3, NAP1L5, NCOA5, NF1, NFATC1, NFKB1, NFKBIZ, NFS1, NGLY1, NHLRC3, NIPBL, NKAPL, NKIRAS1, NKX2-4, NLRP1, NLRP14, NOBOX, NOL8, NPR2, NPTX2, NR2C2, NR2F1, NR3C2, NSD2, NSG2, NSUN7, NUP210, NUP210L, NUP62CL, NXF2, OCA2, ODAD1, ODAD3, OR13C3, OSBP, OSBPL8, OSCP1, OSR2, OTP, OTUD6A, OTUD6B, OTULINL, OTX2, OVGP1, OVOL3, OXCT1, OXR1, P4HA2, P4HA3, PABPC3, PADI6, PAGE2, PAGE2B, PAGE5, PAK1, PAN2, PANK3, PARG, PARP10, PARP12, PARP6, PARP8, PATE2, PATL2, PAWR, PAX6, PAX8, PAXBP1, PBX3, PCDH8, PCID2, PDCD7, PDE3B, PDE8A, PDHA1, PDIK1L, PDLIM3, PDPK1, PER3, PEX12, PEX5, PFN2, PFN4, PGBD3, PGR, PHF10, PHF7, PHF8, PHIP, PHKB, PHLDB1, PHLPP1, PHOSPHO2, PHRF1, PHTF1, PHYHIPL, PI4K2B, PI4KA, PIGK, PIGP, PIH1D2, PIK3C2G, PIK3IP1, PITRM1, PITX2, PJA2, PJVK, PKP4, PLA2G10, PLB1, PLCB4, PLCG1, PLCL1, PLCL2, PLEKHA3, PLEKHF2, PLIN1, PLIN5, PLS1, POLN, POLR3B, POMT1, PON1, POU2F2, POU3F2, PPIC, PPM1B, PPP1R14D, PPP1R36, PPP1R3C, PPP4R4, PRDM6, PRDM7, PRDM9, PRICKLE4, PRKACB, PRKAR2A, PRKCZ, PRODH2, PROK2, PRPF40B, PRSS21, PRSS50, PSMA8, PSMD10, PTBP2, PTH2R, PTK2, PTPN13, PTPN4, PXK, PXT1, QRICH2, RAB28, RAB41, RAB5B, RABGAP1, RAD21L1, RAD51AP2, RAD9B, RANBP6, RASA3, RBBP8, RBL2, RBM15, RBM44, RBMXL3, RBP4, RBPJL, RBPMS2, RCAN1, RCN2, REC114, REDIC1, REL, RERG, RFPL3, RFPL4B, RGL2, RGS2, RGS22, RHOT1, RHOXF1, RIBC2, RIC8A, RING1, RNF103, RNF113B, RNF157, RNF175, RNF182, RNF19A, RNF19B, RNF212, RNF32, RNMT, ROPN1B, RPL17-C18orf32, RPL3L, RPS6KA3, RPS6KA6, RSPH1, RSPH3, RSPRY1, RSRP1, RTL6, RTN1, RUNDC3B, RWDD2B, SAMD15, SAMTOR, SAPCD1, SATB1, SAXO2, SBF2, SCCPDH, SCEL, SCIN, SCMH1, SCML1, SCML2, SEC22A, SEC24B, SEC61A2, SENP1, SENP3, SENP7, SESN1, SETD2, SETD9, SGCG, SGO2, SGPP2, SH2D1B, SH3GL1, SH3RF1, SH3YL1, SHC4, SHCBP1L, SHOC1, SIMC1, SIRT3, SIX1, SKAP1, SLAIN1, SLC10A4, SLC22A23, SLC22A5, SLC24A1, SLC25A31, SLC25A42, SLC2A5, SLC30A3, SLC35B3, SLC35F5, SLC35G2, SLC38A10, SLC38A8, SLC39A6, SLC41A2, SLC4A1AP, SLC4A7, SLC4A9, SLC6A13, SLC6A16, SLC9A5, SLCO6A1, SLFNL1, SLIT2, SLITRK2, SMAD4, SMC1B, SMG6, SMIM43, SMKR1, SNAP91, SNCAIP, SNX16, SNX25, SNX9, SOCS7, SOHLH1, SOS2, SOWAHA, SOWAHC, SOX30, SPACA1, SPACA3, SPAG6, SPATA22, SPATA31D1, SPATA4, SPDYA, SPESP1, SPIRE1, SPMIP4, SPO11, SPOPL, SPP1, SQOR, SRD5A2, SRR, SSMEM1, SSX1, ST3GAL5, STAG3, STK31, STK33, STRIP2, STS, STXBP1, STXBP5, STXBP5L, SUGP2, SUMO4, SV2A, SYCE1, SYCE2, SYCE3, SYCP1, SYCP2, SYCP3, SYDE2, SYN2, SYN3, SYNGR4, SYNJ1, SYPL1, SYTL2, TAF4B, TAF7L, TAPT1, TARS3, TAT, TBC1D12, TBC1D19, TBC1D2, TBC1D28, TBX5, TC2N, TCF24, TCHH, TCP11, TCTN1, TDRD5, TDRD6, TDRD9, TDRP, TECPR2, TENT5D, TEPSIN, TERB1, TERB2, TESK2, TESMIN, TEX101, TEX11, TEX12, TEX14, TEX15, TEX19, TEX264, TEX30, TGM7, THAP10, THAP12, THAP2, THAP7, THBD, THBS3, THSD1, THTPA, TIGD3, TIGD6, TIPARP, TIPE3, TKTL2, TMEM116, TMEM117, TMEM170B, TMEM64, TMEM79, TMPRSS11F, TMPRSS12, TMX4, TNKS2, TNNT3, TOPAZ1, TP53TG3D, TPTE, TRAFD1, TREM2, TRIM4, TRIM44, TRIM54, TRIP13, TRMT1L, TRMT44, TRMU, TRPC1, TSNAXIP1, TSPAN33, TSPYL5, TSPYL6, TTC13, TTC16, TTC23, TTLL7, TUBA3C, TUBA3E, TUBGCP3, TXLNA, TXNDC16, TXNRD3, UBA5, UBA6, UBE2Q1, UBL3, UIMC1, UPB1, URI1, USP20, USP30, USP32, USP37, USP40, USP42, USP6, USP9X, UVSSA, VAMP4, VCX, VCX2, VCX3A, VCX3B, VPS13B, VPS35, VPS54, VPS9D1, VRK1, WARS1, WASF1, WDR3, WDR31, WDR47, WDR91, WIPI2, WNK1, WNT10B, XAGE3, XK, XPNPEP1, YEATS4, YTHDC2, ZBTB34, ZBTB35, ZBTB49, ZC2HC1C, ZCCHC12, ZCCHC9, ZCWPW1, ZDHHC11, ZFP2, ZFYVE19, ZIC4, ZKSCAN2, ZMAT1, ZMYND10, ZMYND12, ZNF132, ZNF136, ZNF143, ZNF177, ZNF185, ZNF230, ZNF251, ZNF274, ZNF280B, ZNF280C, ZNF318, ZNF346, ZNF354C, ZNF382, ZNF398, ZNF41, ZNF438, ZNF440, ZNF441, ZNF446, ZNF473, ZNF519, ZNF541, ZNF547, ZNF558, ZNF563, ZNF567, ZNF584, ZNF620, ZNF624, ZNF658, ZNF664, ZNF672, ZNF711, ZNF746, ZNF800, ZNF804A, ZNF821, ZNF99, ZP2, ZP3, ZPBP2, ZRANB1, ZSCAN30, ZSWIM8

Column: 41467_2018_4215_MOESM4_ESM.xls-10_fold_enrichment-AD
Caption: confirms that germ cells cluster by transcriptional program instead of by developmental age. Using Monocle**1**  Supplementary Data 1
Genes (234): AADAC, ACSS1, ADH1B, AGR2, AGRP, AHSG, AIF1, ANXA1, APOA1, APOBEC3C, ARHGAP36, ARHGDIB, ARL6IP5, AS3MT, ASB4, BCHE, BEX2, BIRC7, C1QA, C1QB, C1QC, C1orf54, C4A, C7, CAVIN2, CAVIN3, CCL14, CCND3, CCR1, CD200R1, CD68, CD69, CD79A, CDKN1A, CEBPB, CELA2A, CHMP4B, CIMIP2B, CLDND2, CLEC1B, CMTM5, CMTM8, COL15A1, CPB1, CRIPTO, CST2, CXCL2, CXCL3, CYBB, CYP11A1, CYP11B1, CYP17A1, CYP21A2, DAB2, DHCR24, DLK1, DNAJC12, EGR2, EPB41L1, ERV3-1, F13A1, FABP2, FCER1G, FCGR3A, FDX1, FDXR, FERMT3, FGD2, FGF12, FGL1, FYB1, GAGE2C, GATA1, GDF15, GFI1B, GIMAP7, GMFG, GNG11, GNGT2, GNRHR, GP1BA, GP1BB, GP9, GRB14, GRIK1, GSTA1, GSTA4, GSTK1, GSTT2, GSTT2B, GUCY1B1, GYPA, HAMP, HBA1, HBA2, HBB, HBD, HBE1, HBG1, HBG2, HBZ, HCST, HIGD1C, HK3, HMOX1, HSD3B2, HSPB6, ICAM2, IFI27L2, IGF2, IGSF6, IL17B, INHA, ISG20, ITGA1, KCNK3, KLHDC8B, LAPTM5, LCN2, LDLR, LDLRAD1, LILRA2, LST1, LY6G6F, LYVE1, MAMSTR, MC2R, MCF2, MEF2C, MGARP, MGST1, MMRN1, MPIG6B, MPPED2, MRAP, MS4A7, MT1A, MT1E, MT1G, MT1H, MT2A, MT3, MYC, MYL9, NDUFC2-KCTD14, NFE2, NPR3, NR0B1, NR5A1, NRP1, NRSN1, NTS, OAF, OASL, OBSL1, OSGIN1, PAPSS2, PDCD4, PDE10A, PDK4, PF4, PF4V1, PI3, PLA2G1B, PLAC1, PLAGL1, PLEK, POMC, POR, PPBP, PPIF, RAB38, RAC2, RALYL, RARRES2, RGS18, RHOF, RMDN2, RND3, RPS27L, S100A11, S100A4, S100A9, S1PR1, SCARB1, SELP, SERPINA5, SH3BGRL3, SH3BP5, SIGLEC14, SLC1A3, SLC39A5, SLC40A1, SNAI2, SNAP25, SNCG, SOAT1, SOAT2, SPARC, SPINK13, SPINK4, SPINK6, SRGN, STAMBPL1, STAR, SULT1E1, SULT2A1, TBX3, TBXAS1, THBS1, TIMD4, TIMP3, TINAGL1, TMEM40, TNF, TNNI3, TREML1, TRIAP1, TRIM55, TSGA10IP, TSPAN32, TUBA8, TUBB1, TUBB4A, TWIST2, UQCC5, UTS2, VCAM1, VILL, VPREB3, VSIG4, ZG16B, ZNF358, ZP1

Column: 41467_2018_4215_MOESM4_ESM.xls-10_fold_enrichment-14-17wk
Caption: confirms that germ cells cluster by transcriptional program instead of by developmental age. Using Monocle**1**  Supplementary Data 1
Genes (1110): AADAT, ABHD5, ACE2, ACSBG1, ACSM1, ACSS2, ACTL8, ADAD1, ADAD2, ADARB1, ADCK2, ADGRG6, ADNP2, ADPRHL1, ADRB2, ADSS1, ADSS2, AFTPH, AGO4, AK5, AK7, AK9, AKT3, ALB, ALG13, ALX3, AMOTL1, ANKHD1-EIF4EBP3, ANKIB1, ANKRD28, ANKRD29, ANKRD30BL, ANKRD31, ANKRD42, ANKRD46, ANKRD50, ANKRD62, ANKRD7, ANO4, AOC2, ARAP2, ARFRP1, ARHGAP20, ARHGAP27, ARHGAP5, ARHGAP8, ARHGAP9, ARIH2, ARL1, ARMC12, ARMC8, ARNT2, ART3, ASF1B, ASGR2, ASTL, ASZ1, ATF1, ATL1, ATOSA, ATP2C2, ATP6V1B2, AURKC, AUTS2, AXDND1, B3GALNT1, BAIAP2, BAZ1A, BCO2, BEND2, BHMT, BICDL1, BMP2K, BMP6, BNC1, BOC, BOLL, BRD1, BRINP3, BRME1, BSCL2, BTBD10, BTBD18, BTBD6, BTG3, BTG4, C10orf67, C11orf65, C14orf39, C16orf95, C17orf67, C18orf63, C19orf38, C1S, C1orf105, C1orf146, C22orf23, C2orf42, C2orf69, C3, C5, C5orf34, C5orf47, C5orf58, C7orf25, C8G, C8orf88, C9orf43, CACFD1, CALR3, CAMSAP1, CAPN12, CAPN3, CAPRIN2, CASP9, CAST, CATSPERE, CCDC110, CCDC112, CCDC121, CCDC136, CCDC15, CCDC150, CCDC152, CCDC158, CCDC160, CCDC169, CCDC172, CCDC180, CCDC181, CCDC42, CCDC62, CCDC7, CCDC73, CCDC83, CCDC87, CCDC88A, CCDC92, CCDC93, CCNA1, CCNB3, CCNE2, CCNO, CCSER1, CCSER2, CCT6B, CD19, CDC42SE2, CDC45, CDC50B, CDH26, CDK11B, CDK3, CDK8, CDKL2, CDKL3, CDKL4, CDKN2AIP, CDKN2C, CDNF, CENPP, CENPU, CEP120, CEP131, CEP250, CEP350, CEP72, CEP97, CFAP119, CFAP184, CFAP210, CFAP276, CFAP300, CFAP53, CFAP70, CFAP91, CFAP96, CGREF1, CHAF1A, CHCT1, CHGA, CHKA, CIPC, CLBA1, CLCN2, CLDN18, CLEC1A, CLEC4C, CLGN, CLIP4, CLNS1A, CNKSR2, CNOT11, CNPY4, CNRIP1, CNTD1, CNTRL, COG6, COL16A1, COL17A1, COL4A5, COL5A2, COLEC11, COMMD8, COP1, COX8C, COXFA4L2, COXFA4L3, CPA2, CPLANE1, CPLX3, CPN1, CPT1B, CR2, CRACD, CRACDL, CRAMP1, CRISPLD1, CRY1, CSF3, CSGALNACT2, CSMD3, CSN1S1, CSPP1, CT47B1, CTCFL, CTRB2, CTSH, CXorf58, CYLD, CYP19A1, CYP26A1, CYP2C8, CYTH3, DACT1, DAW1, DAZL, DCAF12L2, DCAF4L1, DCAF8L2, DCK, DCLK2, DCLRE1A, DDAH1, DDHD2, DDI2, DDX24, DDX28, DDX4, DDX53, DENND1B, DENND6B, DERL3, DEUP1, DGAT2, DHX40, DHX58, DIP2C, DIPK2A, DLX5, DLX6, DMC1, DMRT2, DMRT3, DMRTA2, DMRTB1, DMRTC2, DMTN, DMXL2, DNAAF1, DNAAF4, DNAAF8, DNAAF9, DNAH12, DNAH3, DNAH7, DNAI3, DNAI4, DNAJA4, DOCK9, DOP1A, DORIP1, DPEP3, DRC1, DRC10, DRC3, DRC9, DUS1L, DYDC2, DYRK3, DZIP3, EBAG9, EBLN1, ECHDC3, EFCAB13, EFCAB6, EFCAB7, EID3, ELL2, ELL3, ELOVL2, EMILIN2, EML1, ENKD1, ENOX1, ENPP3, ENTHD1, EOLA1, EOLA2, EPB42, EPHX4, EPS15, ERAS, ERCC3, ERI2, ERICH2, ERICH5, ERRFI1, ESCO2, ESR2, EYA3, EZH2, F2, F8, FAM107B, FAM114A2, FAM117A, FAM133A, FAM186B, FAM217A, FAM217B, FAM228A, FAM228B, FAM241A, FAM50B, FAM53A, FAM9C, FANK1, FARP2, FBP2, FBXL2, FBXL3, FBXO15, FBXO25, FBXO3, FBXO38, FBXO4, FBXO43, FBXO47, FBXW12, FBXW7, FCHO2, FCSK, FH, FHIP1A, FIGLA, FIGNL1, FKBP6, FN1, FNIP1, FOXG1, FOXJ2, FOXR1, FRG2C, FTCD, FTHL17, FXR2, FZD3, FZD7, GABPB2, GABRB2, GAL3ST1, GARIN5A, GARNL3, GBP2, GCNA, GCNT3, GDAP1, GDF9, GDPD4, GFPT2, GIGYF2, GINS2, GK2, GLCCI1, GLCE, GLDN, GLE1, GLIPR1L2, GLRB, GLS2, GML, GNAT2, GORASP1, GPAT2, GPR137C, GPR19, GPX5, GRHL3, GRIK5, GRK4, GSAP, GTF2A1L, GTF3C3, H1-4, H1-6, H2AC1, H2BC1, H3-4, H3-5, H3C1, H4C9, HABP4, HBEGF, HCCS, HCFC2, HDAC6, HDGFL2, HEPACAM2, HERC1, HERC5, HES6, HESX1, HFM1, HIGD2B, HINFP, HIPK1, HIRIP3, HNRNPH2, HOOK1, HOOK2, HORMAD1, HORMAD2, HOXA1, HOXA10, HOXA3, HOXB13, HOXB3, HOXB6, HOXB7, HOXB9, HOXC10, HOXC11, HOXC5, HOXD1, HOXD8, HPRT1, HPX, HS3ST5, HSF2, HSF2BP, HSF5, HSPA1L, HSPA2, HSPA4L, HSPA6, HTRA2, HYCC1, ID4, IFT122, IFT54, IFT57, IFT81, IFT88, IHO1, IL13RA1, IL13RA2, IL23A, INCA1, INSIG1, INSM2, INTS6, IQCB1, IQCH, IQUB, IRF9, ISL1, ITGB5, ITGB6, ITPRID2, JADE3, JAG1, JPH2, KALRN, KASH5, KCNAB3, KCNE2, KCTD19, KDF1, KDM2A, KDM4D, KDM5B, KHDC1, KHDRBS3, KIF18A, KIF1A, KIF21A, KLC1, KLF10, KLF5, KLHDC1, KLHDC9, KLHL2, KLHL20, KLHL22, KLHL32, KLHL8, KLKB1, KPNA7, KRABD1, KRCC1, L3MBTL1, LACC1, LAD1, LAG3, LAMA3, LCA5, LCA5L, LCK, LCMT2, LDHAL6A, LDHAL6B, LDHC, LEAP2, LEMD3, LETM2, LGR6, LHB, LHX8, LIMK2, LIMS2, LIN7B, LMBRD2, LMCD1, LNPK, LRAT, LRCH2, LRP11, LRRC34, LRRC36, LRRC40, LRRC46, LRRC49, LRRCC1, LRRIQ3, LRSAM1, LSP1, LTA, LY6G5B, LY6G5C, LY6K, LYPD4, LYRM9, LYSMD4, LYST, M1AP, MACF1, MACROH2A1, MAEL, MAGEB17, MAGEB2, MAGEB3, MAGEC1, MAJIN, MAL2, MAP1LC3A, MAP3K3, MAP6, MAP7, MAPK14, MAT1A, MATCAP2, MATN3, MBIP, MC1R, MCMDC2, MCOLN3, MDH1B, ME2, MED14, MED26, MEF2A, MEGF9, MEI1, MEI4, MEIOB, MEIOC, MEX3C, MFN2, MGME1, MKNK2, MKRN2, MLF1, MNS1, MOBP, MORC1, MORC2, MOSPD2, MOV10L1, MPP2, MPP3, MRGBP, MSH4, MSH5, MSL1, MSRB1, MTBP, MTMR6, MTTP, MUC1, MUC20, MYCBPAP, MYEF2, MYH15, MYH3, MYO3A, MYO5B, MYO7B, N4BP2L1, NAA11, NBPF9, NCOA5, NECTIN3, NEO1, NF1, NFATC1, NFKBIZ, NFS1, NGB, NGLY1, NHLRC3, NIPBL, NKAPL, NKIRAS1, NKX2-4, NLRP1, NLRP11, NLRP14, NLRP5, NOBOX, NPM2, NPR2, NPTX2, NR3C1, NR3C2, NRIP3, NSD2, NSG2, NSUN7, NT5DC2, NUP210L, NUP62CL, NUPR1, NXF2, OBI1, OCA2, ODAD1, ODAD3, OOSP2, OR13C3, OSBPL8, OSCP1, OTUD1, OTUD6A, OTUD6B, OTULINL, OTX2, OVGP1, OVOL3, OXR1, P4HA2, P4HA3, PABPC3, PADI6, PAGE2, PAGE2B, PAGE5, PAK1, PAN2, PARP10, PARP12, PARP6, PARP8, PATE2, PAWR, PAX6, PBX3, PBX4, PCDH8, PCID2, PDE3B, PDE8B, PDHA1, PDIK1L, PDLIM3, PDPK1, PER3, PEX12, PEX5, PGBD3, PGR, PHEX, PHF10, PHF7, PHF8, PHKA2, PHKB, PHLDB1, PHLPP1, PHOSPHO2, PHTF1, PHYHIPL, PI4K2B, PI4KA, PIGP, PIH1D2, PIK3IP1, PIK3R3, PITRM1, PITX2, PJA2, PJVK, PKP4, PLA2G10, PLA2G4B, PLCG1, PLEKHA3, PLEKHF2, PLEKHG4, PLIN1, PLIN5, PLS1, PNLDC1, POLN, POLR3B, PON1, POU2F2, PPIC, PPM1B, PPM1M, PPP1R14D, PPP1R36, PPP2R3C, PPP3CC, PPP4R4, PRAME, PRDM6, PRDM7, PRDM9, PRICKLE4, PRKACB, PRKCZ, PRODH2, PRPF40B, PRSS21, PRSS50, PSMA8, PSMD10, PTBP2, PTH2R, PTK2, PTPDC1, PTPN13, PXMP2, PXT1, QRICH2, RAB26, RAB28, RAB41, RAD21L1, RAD51AP2, RAD9B, RANBP6, RASA1, RASA3, RBBP8, RBL2, RBM15, RBM44, RBM46, RBMXL3, RBP4, RBPJL, RCN2, RDH10, REC114, REDIC1, REL, RFFL, RFPL3, RFPL4B, RGL2, RGS22, RIBC1, RIBC2, RIIAD1, RING1, RIPK2, RNF103, RNF113B, RNF157, RNF175, RNF182, RNF19B, RNF212, RNF32, RNF6, RNMT, RPL3L, RPS6KA3, RPS6KA6, RRAGB, RRAGD, RSRP1, RTN1, RUNDC3B, S100PBP, SAMD15, SAP30, SAP30L, SAPCD1, SATB1, SAXO2, SBF2, SCEL, SCIN, SCML1, SCML2, SCNN1D, SEC22A, SEC22C, SEC24B, SEC31B, SEC61A2, SENP1, SERPINF1, SGCG, SGO2, SH3GL2, SH3RF1, SHC4, SHCBP1L, SHOC1, SIMC1, SIRT3, SIX1, SKAP1, SLAIN1, SLC10A4, SLC22A23, SLC25A31, SLC25A33, SLC25A42, SLC2A5, SLC30A1, SLC30A3, SLC35G2, SLC38A8, SLC39A6, SLC4A1AP, SLC4A7, SLC4A9, SLC5A9, SLC6A13, SLC6A16, SLC9A5, SLCO4A1, SLFNL1, SLIT2, SLK, SLX9, SMAD4, SMC1B, SMG6, SMIM43, SMKR1, SMPD3, SNAP91, SNCAIP, SNX11, SOCS7, SOHLH1, SOS2, SOX30, SPACA1, SPAG1, SPAG6, SPART, SPATA22, SPATA31D1, SPATA4, SPDL1, SPDYA, SPESP1, SPHK2, SPIRE1, SPMIP4, SPO11, SPOPL, SPP1, SQOR, SRD5A2, SRR, SSMEM1, ST3GAL5, STAG3, STK31, STK33, STOX1, STRIP2, STS, STX18, SUGP2, SWT1, SYCE1, SYCE2, SYCE3, SYCP1, SYCP2, SYCP3, SYN2, SYNGR4, SYNJ1, SYNM, SYTL3, TAF4B, TAF7L, TAPT1, TARS3, TASOR2, TBC1D10A, TBC1D12, TBC1D2, TBC1D28, TBPL2, TBX5, TC2N, TCF24, TCHH, TCN2, TCP11, TCTN1, TDRD1, TDRD5, TDRD6, TDRD7, TDRD9, TENT5D, TEPSIN, TERB1, TERB2, TERF2IP, TESMIN, TEX101, TEX11, TEX12, TEX14, TEX15, TEX19, TEX30, TGM7, THAP10, THAP12, THAP7, THBS3, THSD1, TIGD3, TIGD6, TIPARP, TIPE3, TKTL2, TLE6, TMEM117, TMEM187, TMEM52, TMEM54, TMEM79, TMPRSS12, TMX4, TOB1, TOPAZ1, TP53TG3D, TP63, TPTE, TRAF2, TRAF3, TRIM26, TRIM32, TRIM44, TRIM54, TRIM60, TRIM66, TRIP12, TRIP13, TRMT1L, TRMT44, TRPC1, TSGA10, TSNAXIP1, TSPAN33, TSPYL2, TSPYL5, TSPYL6, TTC13, TTC23, TTC39A, TTLL7, TUBA3C, TUBA3D, TUBA3E, TUBB8, TUBGCP3, TXNDC16, TXNRD3, UAP1, UBA5, UBA6, UBE2Q1, UFD1, UGGT2, UIMC1, ULK2, ULK4, UPB1, URI1, USP20, USP30, USP37, USP40, USP42, USP6, USP9X, UVSSA, VAMP1, VCX, VCX2, VCX3A, VCX3B, VEGFC, VRK1, WARS1, WASF1, WDR19, WDR3, WDR31, WDR47, WDR91, WFDC2, WIPI2, WNK1, XK, XPNPEP1, YBX2, YEATS4, YY2, ZBTB26, ZBTB35, ZCCHC12, ZCCHC7, ZCCHC9, ZCWPW1, ZCWPW2, ZDHHC11, ZFP2, ZFR2, ZFYVE19, ZIC4, ZKSCAN2, ZMAT1, ZMYND10, ZMYND12, ZNF132, ZNF136, ZNF143, ZNF177, ZNF185, ZNF214, ZNF251, ZNF274, ZNF280B, ZNF280C, ZNF318, ZNF346, ZNF354C, ZNF398, ZNF41, ZNF438, ZNF446, ZNF473, ZNF519, ZNF541, ZNF547, ZNF558, ZNF563, ZNF574, ZNF583, ZNF606, ZNF641, ZNF664, ZNF672, ZNF692, ZNF711, ZNF746, ZNF800, ZNF821, ZP2, ZP3, ZPBP2, ZSCAN30, ZSWIM8

Column: 41467_2018_4215_MOESM4_ESM.xls-10_fold_enrichment-AD_1
Caption: confirms that germ cells cluster by transcriptional program instead of by developmental age. Using Monocle**1**  Supplementary Data 1
Genes (240): AADAC, ACSS1, ADH1B, AGR2, AGRP, AHSG, AIF1, AMHR2, ANXA1, APOA1, APOBEC3C, ARHGAP36, ARHGDIB, ARL6IP5, AS3MT, ASB4, BCHE, BIRC7, C1QA, C1QB, C1QC, C1orf162, C1orf54, C4A, C7, CADM1, CAVIN2, CAVIN3, CCL14, CCND3, CCR1, CD200R1, CD36, CD68, CD69, CD79A, CDKN1A, CEBPB, CELA2A, CHMP4B, CIMIP2B, CLDND2, CLEC1B, CMTM5, CMTM8, COL15A1, CPB1, CRIPTO, CST2, CXCL2, CXCL3, CYBB, CYP11A1, CYP11B1, CYP17A1, CYP21A2, DAB2, DHCR24, DLK1, DNAJC12, EGR2, EPB41L1, ERV3-1, F13A1, FABP2, FCER1G, FCGR2A, FCGR3A, FDX1, FDXR, FERMT3, FGD2, FGF12, FGL1, FYB1, GADD45A, GAGE2C, GATA1, GDF15, GFI1B, GIMAP7, GMFG, GNG11, GNGT2, GNRHR, GP1BA, GP1BB, GP9, GRB14, GRIK1, GSTA1, GSTA4, GSTK1, GSTT2, GSTT2B, GUCY1B1, GYPA, HAMP, HBA1, HBA2, HBB, HBD, HBE1, HBG1, HBG2, HBZ, HCST, HIGD1C, HK3, HMOX1, HSD3B2, HSPB6, ICAM2, IFI27L2, IGF2, IGSF6, IL17B, INHA, ISG20, ITGA1, KCNK3, KLHDC8B, LAIR1, LAPTM5, LCN2, LDLR, LDLRAD1, LILRA2, LST1, LY6G6F, LYVE1, MAMSTR, MC2R, MCF2, MEF2C, MGARP, MGST1, MMRN1, MPIG6B, MPPED2, MRAP, MS4A6A, MS4A7, MT1A, MT1E, MT1G, MT1H, MT2A, MT3, MYC, MYL9, NDUFC2-KCTD14, NFE2, NPR3, NR0B1, NR5A1, NRP1, NRSN1, NTS, OAF, OASL, OBSL1, OSGIN1, PAPSS2, PDCD4, PDE10A, PDK4, PEG10, PF4, PF4V1, PI3, PLA2G1B, PLAC1, PLAGL1, PLEK, POMC, POR, PPBP, PPIF, RAB38, RAC2, RALYL, RARRES2, RGS18, RHOF, RMDN2, RND3, RPS27L, S100A11, S100A4, S100A9, S1PR1, SCARB1, SELP, SERPINA5, SH3BGRL3, SH3BP5, SIGLEC14, SLC39A5, SLC40A1, SNAI2, SNAP25, SNCG, SOAT1, SOAT2, SPARC, SPINK13, SPINK4, SPINK6, SRGN, STAMBPL1, STAR, SULT1E1, SULT2A1, TBX3, TBXAS1, THBS1, TIMD4, TIMP3, TINAGL1, TMEM40, TNF, TNNI3, TREML1, TRIM55, TSGA10IP, TSPAN32, TUBA8, TUBB1, TUBB4A, TWIST2, UQCC5, UTS2, VCAM1, VILL, VPREB3, VSIG4, ZG16B, ZNF358, ZP1
